Paper: PMC8227323
Source: Rummagene, which extracts columns of genes from supplementary tables. Genes are given as human symbols even where the study used another organism, and not in the table's order.

Column: genes-12-00814.nxml--Primer_Name
Caption: Biotech Primer Design Center (Shanghai, China); details of the primers used are shown in **Table 2**  Primers for qRT-PCRMyoGMyHCMyoDPCNACDK2CCND1MyF5KLF3GAPDH
Genes (5): CCND1 PCNA KLF3 CDK2 GAPDH
